Source: Rummagene, which extracts columns of genes from supplementary tables. Genes are given as human symbols even where the study used another organism, and not in the table's order.

Genes (15): E2F2 CXXC1 KMT2A TET1 DNMT1 NFYA E2F1 IRF1 IRF2 NRF1 NFYB KDM2B E2F4 HOXB13 POU2F1
Column: FEB4-13-1941.nxml--TF
Caption: and unique dual indexing. Libraries were run on an Illumina NovaSEQ 6000 instrument obtaining **1**  Transcription factors (TF) whose binding sites are enriched in the region 600‐bp upstream of the genes upregulated by ethanol. Analysis was performed with shinygo 0.76.3 [31]CGBPDNMT1NFYAKDM2BNFYBTET1IRF2E2F1NRF1HOXB13IRF1E2F2E2F4POU2F1MLL

Paper: PMC10549231
